Paper: PMC10224606
Source: Rummagene, which extracts columns of genes from supplementary tables. Genes are given as human symbols even where the study used another organism, and not in the table's order.

Column: 12915_2023_1627_MOESM2_ESM.xlsx-Table_S1a-Gene_ID
Caption: identity has been adopted and neurite outgrowth/axon specification is underway, and second at day **2**  Additional file 2: Table S1. Differential expression analysis of circRNAs in NES differentiation. a. Hotspot host genes which generated over 10 circRNAs. b. Pairwise differential expressionanalysis of circRNAs at D28 of differentiation compared to NES. c. Pairwise DE analysis of circRNAs at D5 of differentiation compared to NES. d. Pairwise DE analysis of circRNAs at D28 compared to D5 of differentiation. e. Likelihood ratio test DE circRNA analysis of all time points. f. Clustering of LRT results
Genes (50): ADGRB3 ADGRL3 AFDN AGTPBP1 AKT3 ALMS1 ANKRD12 ANKS1B ARHGAP32 ARHGEF12 ASXL3 ATP9B ATRNL1 ATXN2 BARD1 BIRC6 BPTF BRWD1 CHD2 CHD9 DNAH14 EIF4G3 EPHA5 ERC1 FAM13B FOCAD HECTD4 HP1BP3 KMT2E MBOAT2 MIB1 MYO9A NBAS NRXN1 PCNX2 PICALM PTK2 RERE REV3L SENP6 SETD2 SMARCC1 STK39 TTC3 UBAP2 UBQLN1 USP34 XPO1 ZMYM2 ZMYM4

Column: 12915_2023_1627_MOESM2_ESM.xlsx-Table_S1f-host_gene
Genes (788): AASS ABAT ABHD2 ABI2 ACACA ACAP2 ACER2 ACVR2A ADGRB3 ADGRL2 ADGRL3 ADGRV1 AEBP2 AFDN AFF1 AFF2 AFF3 AFF4 AGAP1 AGFG1 AGPS AKAP13 AKAP6 AKAP7 AKAP9 AKT3 ALMS1 AMY2B ANK2 ANK3 ANKH ANKIB1 ANKRD11 ANKRD12 ANKRD13C ANKRD17 ANKRD36C ANKS1B ANO4 ANO5 AP1G1 AP3B2 AP4S1 APBB2 APC APLF ARFGEF1 ARFGEF3 ARHGAP10 ARHGAP12 ARHGAP21 ARHGAP32 ARHGEF12 ARHGEF7 ARIH1 ARL8B ARMC2 ARPP21 ASH1L ASPH ASPHD1 ASXL1 ASXL3 ATAD2 ATAD2B ATG4C ATG5 ATL2 ATOSA ATP23 ATP2B4 ATP5F1C ATP6V0A1 ATP8A1 ATP8A2 ATP8B4 ATP9A ATP9B ATRNL1 ATXN1 ATXN10 ATXN2 AURKA BACE2 BARD1 BAZ1A BAZ2B BBS9 BLTP1 BMPR1B BMPR2 BPTF BRAF BRD10 BRIP1 BRWD1 BRWD3 BTBD10 C2CD5 C5orf15 CACHD1 CACNA1C CACNA1E CACNB4 CACUL1 CADM1 CAMK2D CAMSAP1 CARM1 CARNMT1 CBFB CCDC126 CCDC134 CCDC148 CCDC30 CCDC66 CCDC91 CCNB1 CCSER1 CCSER2 CDC25A CDC42 CDH12 CDH20 CDK13 CDON CDYL CENPI CEP192 CEP290 CEP89 CERS6 CHD2 CHD7 CHMP5 CHSY1 CLEC16A CLEC2D CLIP1 CLK1 CMTM3 CNOT6L CNPY1 CNTN5 CNTNAP2 CNTNAP5 COA1 COG6 COP1 COX5A CPEB3 CPNE1 CPSF6 CRBN CRIM1 CRKL CRPPA CSMD3 CSNK1G1 CSPP1 CSRNP2 CTBP2 CTNNB1 CYFIP2 DACH1 DCAF17 DCC DCLK1 DCLK2 DCTD DCTN6 DCUN1D4 DDX50 DENND1A DENND1B DENND5B DGKE DGKI DHTKD1 DHX36 DICER1 DLG1 DMXL2 DNA2 DNAAF11 DNAH14 DNAJC6 DNM3 DOCK1 DOCK4 DOK5 DPP10 DPY30 DPYD DPYSL2 DTL DTWD2 DYM DZIP1 DZIP3 EDIL3 EIF4G3 ELAVL2 ELF2 ELK4 ELMOD2 EML5 EML6 EPB41 EPB41L4A EPB41L4B EPB41L5 EPDR1 EPHA3 EPHA5 EPHA6 EPHA7 EPHB2 EPHB4 EPHX2 EPS15 ERBB4 ERBIN ERC1 ERC2 ERCC6 ERMARD ESYT2 EVI5 EXOC6 EXOC6B EXOSC1 EZH1 EZH2 FAM114A2 FAM13B FAM169A FAM171B FAM228B FAM53B FANCB FAT1 FAT3 FBXL13 FBXL17 FBXL2 FBXO7 FBXO9 FCHSD2 FDFT1 FGD1 FGD4 FGFR2 FKBP3 FKBP8 FMNL2 FNDC3A FNTA FOXJ3 FOXN2 FSTL5 FTO FZD3 GAB1 GABPB1 GABRG3 GALNT13 GALNT7 GALNT8 GALNTL6 GARNL3 GARRE1 GAS2 GCN1 GDI2 GFRA1 GGPS1 GINM1 GLCCI1 GLYR1 GMIP GMPS GNAO1 GNAQ GNB1 GOLM1 GOLM2 GREB1L GRIA1 GRID2 GRK3 GRK4 HADHB HAGH HAS2 HDGFL3 HECTD1 HECTD2 HECTD4 HECW1 HERC1 HERPUD2 HIF1A HIPK3 HIVEP1 HLTF HMBOX1 HMGCLL1 HMGCS1 HNRNPC HOMER1 HOOK3 HP1BP3 HPS5 IARS1 ICA1 ICA1L IFT81 ILKAP IMPG2 INTS6L INTU KANSL1 KANSL1L KAT6A KAT6B KCNH1 KCNH7 KCNH8 KCNN2 KCNT2 KDM1A KDM1B KHDC4 KIAA1549L KIAA1958 KIDINS220 KIF20B KIF26B KIFAP3 KLF12 KLHL1 KLHL24 KLHL8 KMT2E KMT5B KRABD5 KTN1 LARP1B LCLAT1 LCMT1 LIFR LINS1 LMBR1 LMBR1L LMBRD1 LMO1 LNPK LPAR1 LPXN LRBA LRCH1 LRCH3 LRP1B LRRC49 LUZP2 MACF1 MAGI1 MAGI2 MAML3 MAN2A1 MANBA MAP2 MAP2K5 MAP3K13 MAP3K4 MAPK4 MAPK8 MAPRE2 MARK4 MAST1 MBD5 MBOAT2 MCCC1 MCF2L2 MCM4 ME2 MED13L MED17 MED23 MEIS3 MFN2 MGAT5 MIB1 MID1 MID2 MIMS1 MINAR1 MINDY3 MMP24 MPZL1 MRPL2 MRPS35 MSH2 MTCL1 MTCL2 MTHFD2L MTMR3 MVB12B MYCBP2 MYO5A MYO9A MYT1L N4BP2L2 NAA16 NAB1 NALCN NBAS NBEA NCAM1 NCAM2 NCAN NCOA1 NCOA2 NDFIP1 NDST3 NDST4 NDUFA9 NECTIN3 NEDD4L NEIL3 NEO1 NETO2 NEXMIF NFASC NFATC3 NIPBL NKAIN1 NKAIN2 NLGN1 NMD3 NPAS3 NPAT NRDC NRG1 NRXN1 NRXN2 NRXN3 NSD1 NTNG1 NTRK2 NTRK3 NUP133 NUP205 NUP54 NUSAP1 OMA1 OPHN1 OPTN OXCT1 PACRGL PAIP2 PAK1 PAK3 PAK5 PALM2AKAP2 PALS1 PAPOLA PATL1 PAX3 PBX1 PBX3 PBX4 PCCA PCDH11Y PCDH7 PCLO PCNX1 PCNX2 PCNX4 PCSK5 PCYOX1 PDCD11 PDE10A PDE4B PDE4D PDE7A PDE7B PDE8A PECR PEX13 PGAP1 PHACTR2 PHC3 PHF20L1 PHF21A PHF3 PHKB PHLDB2 PHLPP2 PIAS2 PICALM PIK3CA PIK3R1 PITRM1 PKN2 PLCE1 PLCH1 PLPPR5 PLXNA2 PLXNC1 PMS1 PODXL2 POLB POU6F2 PPFIA1 PPFIA2 PPIP5K2 PPM1B PPP1R13B PPP2R2B PPP6R2 PRDM5 PRKD3 PRTG PSD3 PSMB1 PSME3 PTBP3 PTK2 PTN PTPN13 PTPN4 PTPRM QKI QTMAN R3HDM1 RAB2A RAB3IP RAB6A RACGAP1 RAD18 RAD23B RALGAPA1 RANBP17 RANBP9 RAPGEF2 RARS1 RASAL2 RASSF8 RAVER2 RBBP8 RBM23 RBM26 RBM27 RBM33 RBM41 REEP1 REPS1 REPS2 RERE REV3L RGS17 RHOT1 RIC3 RIMS1 RIMS2 RLF RNF138 RNF216 RNF24 RNGTT ROBO1 ROCK1 RPAP2 RPS6KC1 RREB1 RSBN1L RSF1 RSU1 RTN3 RTN4 RUNX1T1 S100PBP SAR1A SBDS SCAF8 SCFD1 SCMH1 SCUBE3 SCYL2 SDCCAG8 SDK1 SEC24B SEMA3A SENP6 SETBP1 SETD2 SETD3 SEZ6L2 SFMBT2 SGMS1 SH3GL3 SH3GLB1 SH3KBP1 SIPA1L2 SKA3 SLAIN1 SLAIN2 SLC12A2 SLC16A14 SLC1A4 SLC25A16 SLC25A26 SLC2A13 SLC30A6 SLC33A1 SLC37A3 SLC38A1 SLC38A9 SLC41A2 SLC45A4 SLC4A7 SLC60A2 SLC8A1 SLC8A3 SLCO5A1 SLF1 SMAD2 SMAP2 SMARCD1 SMC3 SMG1 SMO SMOC1 SNX14 SNX25 SNX5 SOBP SOS2 SP3 SPAG9 SPAST SPECC1 SPHKAP SPPL3 SPRED1 SPTAN1 ST18 ST3GAL3 ST6GAL2 STAM STAM2 STAU1 STIL STK3 STK39 STOX2 STRBP STX6 STXBP5L SUCO SUPT3H SWT1 SYN3 SYNE1 SYNJ1 SYT14 SYT16 TACC1 TANC2 TAOK1 TASOR2 TBC1D1 TBC1D12 TBC1D19 TBC1D31 TBCE TBCEL TCEANC TDRP TENM1 TENM3 TET1 TEX10 TEX9 TIA1 TIAM2 TIMMDC1 TLCD4 TMEFF1 TMEM116 TMEM161B TMEM181 TMEM87A TMOD3 TMTC1 TNFRSF21 TNIK TNPO1 TNRC6C TOGARAM1 TOP6BL TRAPPC6B TRAPPC8 TRIM24 TRIO TRPM7 TRUB1 TTC28 TTC3 TTL TTLL1 TTLL11 TULP4 TUSC3 TUT4 TXNDC16 UBAP2 UBASH3B UBE2K UBL3 UBN2 UBQLN1 UBR1 UBXN2A UGGT2 UIMC1 UNC5D UNC79 USP10 USP12 USP24 USP32 USP42 USP48 USP7 UTRN VAPA VAT1L VCAN VDAC3 VEZT VMP1 VPS13C VRK1 VRK3 VWA5A WDFY3 WDR17 WDR37 WDR49 WSCD1 XPNPEP3 XPO1 YTHDF2 YY1AP1 ZBTB11 ZBTB35 ZBTB40 ZBTB49 ZC3H7B ZCCHC2 ZCCHC7 ZDHHC21 ZEB1 ZFAND1 ZFPM2 ZFYVE16 ZGRF1 ZKSCAN1 ZMYM2 ZMYM4 ZNF124 ZNF423 ZNF493 ZNF532 ZNF559 ZNF562 ZNF568 ZNF577 ZNF585B ZNF638 ZNF644 ZNF737 ZNF880 ZNF91 ZSWIM5

Column: 12915_2023_1627_MOESM7_ESM.xlsx-Table_S7a-protein
Caption: among different subsets of DEcircs, including two motifs enriched among increased circRNAs (Additional File **7**)  Additional file 7: Table S7. Prediction of RNA binding proteinmotifs in circRNAs and their flanking introns. a. Significantly enriched RBP motifs within sequences of differentially expressed circRNA subsets. b. SFPQ target selection from positive circRNA sequences increased at Day 28 compared to Day 5. c. TIAL1 target selection from positive Cluster 1 circRNA sequences and circRNA sequences increased at Day 28 compared to Day 5. d. Significantly enriched RBP motifs within flanking intron sequences of circRNA increased at Day 28 compared to NES
Genes (6): HNRNPA1 HNRNPDL PUM1 SFPQ SRSF2 TIAL1

Column: 12915_2023_1627_MOESM7_ESM.xlsx-Table_S7d-protein
Genes (74): AKAP1 CELF1 CSTF2 DAZAP1 ELAVL1 ELAVL2 ELAVL3 ELAVL4 ESRP1 F2 HNRNPA1 HNRNPA2B1 HNRNPAB HNRNPD HNRNPF HNRNPH1 HNRNPH2 HNRNPH3 HNRNPK HNRNPL HNRNPLL HNRNPM IGF2BP2 IGF2BP3 KHDRBS1 KHDRBS2 KHSRP LIN28A MBNL1 NONO NOVA1 OAS1 PABPC1 PABPC3 PABPC5 PABPN1 PCBP1 PCBP2 PPIE PTBP2 PUM1 PUM2 RBFOX1 RBFOX2 RBM4 RBM46 RBM5 RBM6 RBMX RBMY1A1 RC3H1 RNASEL SF1 SFPQ SRSF1 SRSF10 SRSF11 SRSF2 SRSF3 SRSF4 SRSF5 SRSF6 SRSF7 SRSF9 SSB TARDBP TIA1 TIAL1 TRA2A TRA2B YBX1 ZFP36 ZFP36L2 ZRANB2

Column: 12915_2023_1627_MOESM4_ESM.xlsx-Table_S3a-Gene_Symbol
Caption: the Simons Foundation Autism Research Initiative (SFARI) database, collated SCZ risk genes (Additional File **4**)  Additional file 4: Table S3. Collated list of Schizophrenia risk genes. a. Gene list. b. Source studies
Genes (416): AARS2 ABHD13 ABLIM2 ACE ACTR1B ADCY5 ADGRB3 ADGRL1 ADNP AGTPBP1 AKAP11 AKAP12 AKT1 AKT3 ALG12 ALOX12 AMER3 AMOTL1 ANK2 ANKRD12 AP3D1 ARHGAP12 ARHGEF4 ARSD ASH1L ASPHD1 ATF2 ATG13 ATL1 ATP1A2 ATP2A2 ATP2B1 ATP9A AXL BCL11B BCL2L12 BCL6 BCL9 BDH1 BNIP3L BOD1L1 BRSK2 BSCL2 BSN BTNL3 C17orf58 C22orf39 CACNA1C CACNA1G CACNA1I CACNA2D1 CALN1 CAMTA1 CAV1 CCDC178 CDH16 CEP19 CGNL1 CGREF1 CHAF1B CHD5 CHRNA7 CILK1 CISD2 CIT CLCN3 CLPTM1 CNOT4 CNTN4 CNTNAP2 COL24A1 CRAMP1 CRAT CRB1 CREB3L4 CRHR1 CSDE1 CSMD1 CSMD3 CSNK1A1 CSPG5 CSTF3 CSTL1 CTBP1 CTNNAL1 CUL1 CUL9 CYFIP1 CYP11B1 CYP7B1 DAGLA DARS2 DCAF5 DCC DCLK3 DCTN5 DDHD2 DEFB125 DEXI DLAT DLG2 DNAJA3 DNAJC2 DNM3 DSCAM DYNC2H1 DYNLT2B EIF2S3 ELAC2 EMB EMX1 ENOX1 ENTPD4 EPHB2 EPN2 ERBB4 ESAM EYS EZR FABP7 FAM114A2 FAM120A FAM216A FBXO16 FBXO34 FBXO45 FGFBP2 FHIT FOXN2 FOXO3 FOXP1 FURIN FYN GABBR2 GAL3ST2 GALNT17 GARIN1A GAS7 GATAD2A GJA5 GJA8 GLB1L2 GLB1L3 GLDC GMEB1 GOLGB1 GPM6A GRAMD1B GRIA3 GRIK3 GRIN2A GRM1 GRM7 GTF3C4 H1-4 HCN4 HDIP1 HERC1 HERPUD2 HIPK3 HIVEP2 HMGB2 HMGCR HYI IL1RAPL1 IL7R IMMP2L INO80E INTS6 IPMK IRF3 JAK3 JARID2 KANSL1 KCNN3 KCNV1 KDM6B KHDRBS2 KIAA1549 KIF3C KLF6 KLHL1 KLHL3 KLHL5 KMT2C LAMA1 LARGE1 LIN7A LMBR1L LRP5 LRRC4B LSM1 LZIC MACF1 MAD1L1 MAGEC1 MAGI2 MAN2A1 MAP7 MAPK3 MAPK4 MAPT MAST2 MCHR2 MELTF MLLT1 MLXIP MOB4 MPPED1 MRM2 MSI2 MUC16 MYLK4 MYO5A MYT1L NAB2 NAMPT NBPF10 NCBP2 NDE1 NDFIP2 NEBL NEGR1 NEIL3 NELFCD NFIC NIPSNAP2 NLGN4X NOL6 NPRL3 NPSR1 NR3C2 NR4A2 NRIP1 NRROS NRXN1 NRXN2 NXPH1 OMG OPCML OR2M7 OR2T12 OR2T33 OR2T8 OR4P4 OR52E4 OTUD4 PAK2 PAK6 PATZ1 PAX4 PCCB PCDHA2 PCDHA8 PCDHAC1 PCGF3 PCLO PCNX3 PCYT1A PDE4B PDIA3 PHTF2 PIGX PIGZ PIK3R4 PJA1 PKN2 PLCH2 PLEKHM1 POLR2K POLRMT POTEF PPAN PPCS PPP3CA PPRC1 PREP PRKAG2 PRKCD PROM1 PRORP PSMA3 PSMA4 PSMD11 PSMG3 PTGER1 PTK2 PTPRK PTPRM PUM2 QRICH1 R3HDM2 RAB29 RABIF RAC3 RADIL RAMP1 RANBP9 RAPGEF6 RB1CC1 RBFOX1 RBM4 RBM44 RBP2 RERE RESF1 RFX1 RNASEH2C RNF168 RNFT1 RYR2 S100P SACK1D SATB1 SCAF1 SENP5 SETD1A SETD6 SF3B1 SFXN5 SGCD SIGLEC6 SKP2 SLC12A2 SLC12A9 SLC1A3 SLC22A11 SLC25A43 SLC31A1 SLC34A2 SLC35F3 SLC36A1 SLC39A8 SLC51A SLC52A2 SLC9B1 SLF2 SLITRK5 SLX4IP SMAD9 SMARCA1 SMARCA2 SMARCAD1 SMCO1 SMG7 SNAP29 SNAP91 SNX9 SOBP SORCS1 SP140L SP4 SPAG5 SPHK2 SRPK1 SRRM2 STAG1 STON1-GTF2A1L STRBP SV2A SWT1 TACC1 TARBP1 TBKBP1 TBXT TEFM TERF1 TFRC THAP8 THOC7 TLK2 TM4SF19 TMC4 TMEM92 TMPRSS11E TMTC1 TRAPPC10 TRIO TRMT1L TRPC4 TRPV1 TSC22D1 TSNARE1 TSPYL5 TXNRD1 UBE2E3 UBXN7 USP13 VIPR2 VWA3B WDR53 WDR76 WDTC1 WSCD2 XIRP2 XKR6 XPO7 ZC3H12B ZCCHC7 ZDHHC19 ZFC3H1 ZMYM2 ZMYND11 ZNF136 ZNF318 ZNF366 ZNF547 ZNF600 ZNF777 ZNF804A ZNF823 ZNF835 ZNF98 ZNFX1 ZSCAN10 ZYG11B

Column: 12915_2023_1627_MOESM4_ESM.xlsx-Table_S3a-Ensembl_ID
Genes (416): AARS2 ABHD13 ABLIM2 ACE ACTR1B ADCY5 ADGRB3 ADGRL1 ADNP AGTPBP1 AKAP11 AKAP12 AKT1 AKT3 ALG12 ALOX12 AMER3 AMOTL1 ANK2 ANKRD12 AP3D1 ARHGAP12 ARHGEF4 ARSD ASH1L ASPHD1 ATF2 ATG13 ATL1 ATP1A2 ATP2A2 ATP2B1 ATP9A AXL BCL11B BCL2L12 BCL6 BCL9 BDH1 BNIP3L BOD1L1 BRSK2 BSCL2 BSN BTNL3 C17orf58 C22orf39 CACNA1C CACNA1G CACNA1I CACNA2D1 CALN1 CAMTA1 CAV1 CCDC178 CDH16 CEP19 CGNL1 CGREF1 CHAF1B CHD5 CHRNA7 CILK1 CISD2 CIT CLCN3 CLPTM1 CNOT4 CNTN4 CNTNAP2 COL24A1 CRAMP1 CRAT CRB1 CREB3L4 CRHR1 CSDE1 CSMD1 CSMD3 CSNK1A1 CSPG5 CSTF3 CSTL1 CTBP1 CTNNAL1 CUL1 CUL9 CYFIP1 CYP11B1 CYP7B1 DAGLA DARS2 DCAF5 DCC DCLK3 DCTN5 DDHD2 DEFB125 DEXI DLAT DLG2 DNAJA3 DNAJC2 DNM3 DSCAM DYNC2H1 DYNLT2B EIF2S3 ELAC2 EMB EMX1 ENOX1 ENTPD4 EPHB2 EPN2 ERBB4 ESAM EYS EZR FABP7 FAM114A2 FAM120A FAM216A FBXO16 FBXO34 FBXO45 FGFBP2 FHIT FOXN2 FOXO3 FOXP1 FURIN FYN GABBR2 GAL3ST2 GALNT17 GARIN1A GAS7 GATAD2A GJA5 GJA8 GLB1L2 GLB1L3 GLDC GMEB1 GOLGB1 GPM6A GRAMD1B GRIA3 GRIK3 GRIN2A GRM1 GRM7 GTF3C4 H1-4 HCN4 HDIP1 HERC1 HERPUD2 HIPK3 HIVEP2 HMGB2 HMGCR HYI IL1RAPL1 IL7R IMMP2L INO80E INTS6 IPMK IRF3 JAK3 JARID2 KANSL1 KCNN3 KCNV1 KDM6B KHDRBS2 KIAA1549 KIAA1549L KIF3C KLF6 KLHL1 KLHL3 KLHL5 KMT2C LAMA1 LARGE1 LIN7A LMBR1L LRP5 LRRC4B LSM1 LZIC MACF1 MAD1L1 MAGEC1 MAGI2 MAN2A1 MAP7 MAPK3 MAPK4 MAPT MAST2 MCHR2 MELTF MLLT1 MLXIP MOB4 MPPED1 MRM2 MSI2 MUC16 MYLK4 MYO5A MYT1L NAB2 NAMPT NBPF10 NCBP2 NDE1 NDFIP2 NEBL NEGR1 NEIL3 NELFCD NFIC NIPSNAP2 NLGN4X NOL6 NPRL3 NPSR1 NR3C2 NR4A2 NRIP1 NRROS NRXN1 NRXN2 NXPH1 OMG OPCML OR2M7 OR2T12 OR2T33 OR2T8 OR4P4 OR52E4 OTUD4 PAK2 PATZ1 PAX4 PCCB PCDHA2 PCDHA8 PCDHAC1 PCGF3 PCLO PCNX3 PCYT1A PDE4B PDIA3 PHTF2 PIGX PIGZ PIK3R4 PJA1 PKN2 PLCH2 PLEKHM1 POLR2K POLRMT POTEF PPAN PPCS PPP3CA PPRC1 PREP PRKAG2 PRKCD PROM1 PRORP PSMA3 PSMA4 PSMD11 PSMG3 PTGER1 PTK2 PTPRK PTPRM PUM2 QRICH1 R3HDM2 RAB29 RABIF RAC3 RADIL RAMP1 RANBP9 RAPGEF6 RB1CC1 RBFOX1 RBM4 RBM44 RBP2 RERE RESF1 RFX1 RNASEH2C RNF168 RNFT1 RYR2 S100P SACK1D SATB1 SCAF1 SENP5 SETD1A SETD6 SF3B1 SFXN5 SGCD SIGLEC6 SKP2 SLC12A2 SLC12A9 SLC1A3 SLC22A11 SLC25A43 SLC31A1 SLC34A2 SLC35F3 SLC36A1 SLC39A8 SLC51A SLC52A2 SLC9B1 SLF2 SLITRK5 SLX4IP SMAD9 SMARCA1 SMARCA2 SMARCAD1 SMCO1 SMG7 SNAP29 SNAP91 SNX9 SOBP SORCS1 SP140L SP4 SPAG5 SPHK2 SRPK1 SRRM2 STAG1 STON1-GTF2A1L STRBP SV2A SWT1 TACC1 TARBP1 TBKBP1 TBXT TEFM TERF1 TFRC THAP8 THOC7 TLK2 TM4SF19 TMC4 TMEM92 TMPRSS11E TMTC1 TRAPPC10 TRIO TRMT1L TRPC4 TRPV1 TSC22D1 TSNARE1 TSPYL5 TXNRD1 UBE2E3 UBXN7 USP13 VIPR2 VWA3B WDR53 WDR76 WDTC1 WSCD2 XIRP2 XKR6 XPO7 ZC3H12B ZCCHC7 ZDHHC19 ZFC3H1 ZMYM2 ZMYND11 ZNF136 ZNF318 ZNF366 ZNF547 ZNF600 ZNF777 ZNF804A ZNF823 ZNF835 ZNF98 ZNFX1 ZSCAN10 ZYG11B
